Paper: PMC11111496
Gene lists read by software from the paper's tables and supplementary files (Rummagene). Names were converted to human gene symbols, whatever the organism studied; row order is not kept.

Column: 210_2023_Article_2869.nxml-Table_2-Compounds
Genes (9): IL4 CDKN1A JUN TP53 IFNG IL2 TNF AKT1 RELA
